Paper: PMC9851062
Source: Rummagene, which extracts columns of genes from supplementary tables. Genes are given as human symbols even where the study used another organism, and not in the table's order.

Column: v1.xml-Table_3-Unnamed_1
Genes (47): PRRT1, CASP8, ARHGEF4, NTN4, MAP3K13, GM2A, TLX3, SLC44A5, ADD2, SLCO3A1, PNKD, CACNA1H, EPHB4, ZNF718, MYOM2, SSH2, PCP4L1, TTC22, CBFA2T3, EBF3, NEU1, ZFP57, C11orf58, TMLHE, LMTK1, IGF1R, ADAMTS17, DGKZ, SEC31B, HLA-F, PPP1CA, DCUN1D2, DLC1, SLC35F3, OSBPL5, TNXB, RBFOX3, MICB, LMF1, LIN7A, RPS6KA2, NOL6, PYHIN1, DECR1, RGS3, CELF6, ARHGEF10
